Paper: PMC5366943
Gene lists read by software from the paper's tables and supplementary files (Rummagene). Names were converted to human gene symbols, whatever the organism studied; row order is not kept.

Column: srep45403.nxml--Gene_symbol_title
Caption: as well as after 96-h exposure to 3 nM ouabain and 30 nM MBG (**Table 4**)  Genes whose expression is modulated by 3 nM ouabain and 30 nM MBG after 96-h incubationFOSZFP36EGR1ADAMTS1PTGS2EGR2ATF3ARRDC4NR4A1NR4A3STC1JUNBKLF4DUSP1ADAMTS5NR4A2SNAI1HEY1SOCS3VTRNA1–3JUNKITLGC7orf53EGR3GDF15IDI2BAMBIEFNB2GEMABCG2SNORD3AFAM71AIER2HIST2H2BEINSIG1PROX1HEY2CA8HIST1H1TTNFSF9DLL4PTHLHAPOLD1GUCY1B3IGFBP5SPRY4BCL6HIST2H4AKCNJ2TSC22D2DDIT3C2orf61HIST1H2BGHES1ELMOD1MAFBHIST1H2BDSNORD75ADAMTS9ADAMTS4KLF5HIST2H2AA3NEFMPCDH17TXNIPFJX1BHLHE40ID2G0S2IDI1MIRLET7CDTLKIAA1370FAM111BPDK4TRA2AEIF5FBXO32
Genes (13): PTGS2, JUNB, RPL27A, GDF15, ZFP36, ATF3, LSMEM1, EGR1, FOS, ADAMTS1, KITLG, EIF5, STPG4

Column: srep45403.nxml--Gene_symbol
Genes (73): EGR3, NR4A1, STPG4, DUSP1, BHLHE40, FBXO32, IDI2, ZFP36, ADAMTS4, TXNIP, STC1, GEM, SNAI1, EGR1, ABCG2, H2BC21, IER2, PDK4, NEFM, NR4A3, DTL, KLF5, BCL6, KCNJ2, TNFSF9, PTHLH, H2AC18, TRA2A, APOLD1, SOCS3, INSIG1, GUCY1B1, EGR2, ATOSA, DLL4, GARIN4, BAMBI, ADAMTS9, H4C14, FOS, ATF3, HEY2, JUN, EFNB2, PTGS2, H1-6, ADAMTS5, HEY1, TSC22D2, NR4A2, LSMEM1, IDI1, JUNB, ARRDC4, PROX1, IGFBP5, KLF4, FJX1, G0S2, ID2, FAM111B, CA8, SPRY4, EIF5, ADAMTS1, GDF15, DDIT3, PCDH17, H2BC5, KITLG, MAFB, ELMOD1, HES1
